Paper: PMC5987482 (part 9 of 15)
Source: Rummagene, which extracts columns of genes from supplementary tables. Genes are given as human symbols even where the study used another organism, and not in the table's order.

Column: 12864_2018_4810_MOESM3_ESM.xlsx-1R-Unnamed_48
Genes (1188): LRRC75A, KCTD17, ATP6V1B1, HRC, BCL3, NCCRP1, LPAR6, CHST2, CDH6, MYRIP, GJA3, BTBD19, PRDM16, TEF, FOXD4L3, ACER1, TNFRSF1B, PPIAL4E, NXNL2, SLC25A42, DCBLD1, ADAMTS8, CDSN, MCTP1, FLT3, PKMYT1, LRRC4, VSIG10L, BAGE5, KLK5, CASP4, AKAP19, ZNF878, YJEFN3, SPMIP8, DPYSL4, LY6K, CRYAB, ABCA10, LY6G5B, RAMP1, LCE1D, EVA1A, NEU3, EXD3, SYNGAP1, UNC93B1, ZNF835, SLC13A3, MROH6, GPRIN1, SPATA18, TMEM183A, MYLK, NGEF, CGREF1, CFAP251, CNTNAP3B, LRRC69, GRM8, SAMD10, BNIPL, KCNE4, LEP, GRK4, PILRA, PIK3IP1, CRLF1, VMAC, F8, S100A14, MC1R, TBXT, SIGLEC8, LRRC25, SLC10A4, DNAJC5G, STX1B, CHRNA10, DISC1, ZNF559, CAGE1, SORCS1, STON1-GTF2A1L, SIX2, GLYATL2, ADRA1A, SLC9A5, AGFG2, USP27X, IL1A, CTNND2, CLYBL, WDR93, ZFP28, PLEKHG5, ADAMTSL3, SP140L, MSH5, TSSC4, CIMAP3, KCNG3, AXL, GPR162, TMEM63C, TFDP3, CCDC146, TNS4, MCOLN1, CYP2R1, KCNK2, HLF, ZBTB42, SLC9A2, RLN1, PCDHA10, APOD, RAB39B, FCSK, CNTNAP1, SPACA5, TGFBI, OPN3, GJC3, TCEAL2, ST6GALNAC5, SERPINE1, LIF, PDZK1, PPP2R2B, DNAH11, ATP1B4, PNMA6A, SIDT1, NAV3, RNF215, TMEM74, HSD11B1L, NLRC5, CORO7, TMEM51, IRX5, MGAT5B, SLC9A4, RANBP3L, SCN8A, LAT, CCDC88C, TM4SF20, RSPH4A, GAB2, CCDC120, RSPO3, TMEM176B, XKR6, TP53I13, GPR65, MAP6, MYB, GFRAL, PODXL2, APBB3, DSC1, MLKL, KRT15, TSPAN15, ARSG, ZNF416, C8orf34, KLF15, ESRP1, DNAH6, MEIS3, ITGAX, CYP3A4, CDNF, LIAT1, MNX1, FOXB1, PCSK9, TMEM86A, CMIP, IRF5, SLC1A1, PLAAT2, EGFL7, TMEM81, KRT6B, ZNF25, ZNF560, ST8SIA6, MYBL1, F8A1, SLCO2A1, L3MBTL1, ADSS1, SLIT3, B4GALNT1, RBM24, WNK2, DAPL1, COL25A1, MBD5, RAX, TMEM253, NOS3, MSS51, ZNF624, CCDC180, ADAMTS18, N4BP2L1, GNRH1, H2AC1, CYSRT1, CPTP, MILR1, DKKL1, FAM43A, KCNG1, ADRB1, SPATA17, ALG1L2, ATXN7L2, C9orf43, ANXA8L1, CDH4, NOCT, ETNPPL, C1orf141, CFAP90, PDE4B, NFKBID, SHOX, ACOT4, FOS, TAGAP, CRMP1, SYT3, ZNF653, TEX22, KCNQ5, NEB, EDNRB, CALHM1, SEPTIN5, ZNF423, NHLH2, PBX4, TMC5, IL2RA, MYPN, CRYM, HCN3, DMRT1, PGF, CPT1C, ARAP3, IL18R1, CABP5, MAGEE1, TXNRD3, NELL2, BRICD5, PRAC2, PPP1R13L, NR5A2, DLX2, TMEM272, NKX2-3, MTARC2, TRAM1L1, FGF11, NKD2, HAS3, PPP1R16A, CACNA1A, ZBTB49, ANK1, CFD, TCP10L, NTRK3, SLC12A9, LDLRAD3, LRRC66, NRBP2, ATOH7, LRP1B, KIAA1549L, UPK1A, LINGO1, BMERB1, FBXL8, CYP2J2, MPZL3, TTC21A, TEX15, CD96, KIF5A, INPP5J, SPNS2, PCDHB16, ZNF862, HCST, MATN3, SIX3, MCIDAS, ADCY9, PCDHAC2, NBPF15, FMO4, TMEM74B, RHOF, C19orf81, ASB4, ADARB2, PRSS53, CCDC73, WTIP, SLAMF6, RHOV, CPA4, SCN3B, MAOB, ARHGEF17, ANTKMT, ERAS, GPLD1, DENND2A, MICAL1, CD74, ABHD1, TSPAN11, SPHK1, ATP8A2, TMEM121B, KLHL11, ECHDC3, ST8SIA1, EPHB3, CEL, ATXN7L1, SIPA1, DYDC1, MCRIP2, F2RL2, GJB5, CRY2, MOGAT3, SLC2A14, HTR3A, NR4A3, RNF103-CHMP3, BEAN1, AKR7L, PRRT1, FAM193A, WIPI1, ANKRD20A1, ZNF365, B3GNT9, MTFMT, FOSL2, FNDC1, PHF7, SLC6A9, IL15RA, SYCE3, PNMT, TICAM1, RGS14, UTY, RHEX, KCNH2, PGBD3, CHSY3, GNB3, PLCB2, PPM1L, C2orf81, SLC24A2, PCDHGB5, H2AC21, RADIL, CERS4, SHE, ARHGEF10L, SIRPB1, ZNF536, CXCL1, PAK6, TOX, MYRF, LOXL2, FGFBP1, PLXNA4, PRPH, HACD4, KIFC3, ZNF497, RAB33A, GLIS2, DOCK5, ITGA11, GABRE, ACE, RNASE1, CYBB, GABBR2, MINAR1, SP8, ALDH1A3, PHOSPHO2-KLHL23, EML6, SLC9A7, WNK4, ADAMTSL1, DPF3, NHLRC4, NPR2, PRDM7, IMPG2, FAM167A, SOX15, HAP1, UNC13A, ZNF501, CIITA, SLC68A1, HSBP1L1, ANKRD29, GAS2L1, ATP1B2, GDF9, IGFL3, HOXD3, CBX7, RAB3C, MON1A, FAM222A, ZNF486, MFSD12, JAK3, AP3B2, PROM1, TMEM217, SUGCT, STX11, ECT2L, FBLN7, B3GAT1, CRYBG2, GRIP2, HOXC5, AQP4, SNTG2, ADAMTS13, B3GALT4, MLXIPL, ROBO3, KLHDC9, NT5E, ZNF467, AMY2B, CCNI2, PRICKLE4, LGI2, COX6B2, TLCD4-RWDD3, DGKH, PGM5, NECTIN1, GRAMD1C, SLC30A4, DDX25, PDE1B, JAG2, ZNF385C, FRMD4A, UCN, LACTB, LRRC75B, ANKRD31, FAM131A, SCG3, IL23R, SDK2, USP9Y, CYRIA, SLC30A1, GNG7, SLC22A9, FRY, ADM5, NUDT18, SPTBN4, NEURL2, ADIPOQ, PCSK4, DDN, HCN2, PAX5, RFX2, TMEM37, CDH23, SNAI2, DOC2A, HHIP, PCK1, RBP4, TSPAN1, SFTPB, KIAA0408, SRL, LYPD3, LBX2, NKPD1, KIRREL1, TMC6, TMEM86B, DCHS1, ZNF208, RILP, PALM2AKAP2, KCNAB3, PRR4, SPSB1, TAS2R20, AGBL2, KIF26A, SNED1, SEMA4C, CCDC9, CDX2, GPR78, PRR7, PRX, AGAP6, SLC43A1, NANOS3, MAPK15, ZFPM1, NPC1L1, RHD, RAB25, TREX1, DUSP2, PIGR, VAMP5, KRTCAP3, FSTL4, LCE5A, XRRA1, ANXA9, MYC, ZNF846, GRHL3, PIDD1, PDK4, C1S, FBLL1, CYS1, SERP2, PPFIA4, MX1, SUSD4, ANKRD45, TNNC1, YBX2, NOL4, LMTK1, PLEC, MOB2, CDC14C, PMFBP1, STUM, PLA2G4E, ENO3, FAM24B, DND1, PRSS35, APBA3, BDNF, C1QTNF3, AFF2, SHC3, SPATA4, PRKCZ, PITPNM1, GALNT14, TRPM8, GGTLC2, DNM1, DZIP1L, DUSP18, HEXIM2, ENOX1, CYP2D6, CALHM5, FAM133B, UVSSA, DMRT2, GPR50, TLL2, CRYGS, FRMD3, CCDC68, RIMBP3B, MEST, GBX2, CCDC102A, PPEF2, CPEB1, RASL11B, NHLH1, SVEP1, TMEM229B, FOXN4, BARX1, SCGB2B2, KCTD19, KLRK1, CSGALNACT1, CAPN10, GLI4, TMEM100, ABLIM2, VAX1, DOK3, OASL, ALS2CL, LMO1, AREG, PKDCC, CIART, DGAT2, ZNF600, TASL, TESC, ANKS4B, EPHA10, CPNE7, HSF2BP, CLEC2B, CD70, PHOSPHO2, NXPH4, STAB1, SCUBE2, RAB3A, ENTREP1, SH3BP1, HDAC9, KDR, DNASE1L2, ZDHHC15, ADGRA2, FBXO15, OLFML2B, CARD9, GPRASP2, C4B, HPD, RGS19, OLFM2, HES7, TPRG1, R3HDML, COL4A3, PCDHA9, MYLK4, NEIL2, AP1M2, CCNJL, JHY, TNFRSF25, MST1R, IGDCC3, BARHL2, BBC3, LTBP2, SERTM1, IGFBP4, FSBP, POU3F1, MAGEA10, FAM162B, SLC30A10, PALM, HYAL3, TRABD2A, BAALC, GASK1A, POU6F1, WIF1, ROM1, GMDS, AKNA, FAM20A, TIGD4, ACTRT3, PRDM6, BMP2K, SPATA2L, LGSN, FRMPD2, GPR83, COLQ, ADRA2A, CMPK2, SLC25A52, CISH, NPFF, PPAN, KCNK5, ZNF460, SEMA6B, NUTM2D, RGCC, LSAMP, NTM, GSTM2, PAQR9, SYT2, ACP7, S100A9, PTGER2, PDZD4, CLEC7A, AMT, ADGRF1, HOXD1, REXO1, CARD6, SPTSSB, MEIG1, POU2F2, FGD3, CARMIL2, H3C13, EHD2, ODAPH, TMEM184A, RNF180, TMEM140, PPP2R2C, ST6GALNAC2, DKK3, TMEM178A, ASMT, KCNIP3, FAM78A, CLTRN, SERPINB4, DLK2, MYOM3, ARHGDIB, NDNF, GRIK4, IGSF10, CACNB4, FSTL3, RAP1GAP, LAMA1, PRIMA1, MELTF, CTAGE1, PHLDB3, PCDH19, APBA1, SLCO5A1, TRIM6, ADRA1B, IL1B, ZDHHC8, ELMO3, RPP25, CACNB1, RGPD6, CRIP2, TLR3, EMCN, FGF12, PHACTR3, PGK2, FBLN5, MAPK8IP1, PDZRN3, LMO2, MEFV, SCN5A, TRPM3, ST6GALNAC4, HBEGF, SLC43A2, NR6A1, ZXDB, ACSM3, TBX4, MNMIP1, AICDA, ZDHHC23, PGBDF, HAGHL, SLC12A5, CLMB, PAGE4, THBS1, NUDT14, PLAU, MT3, MROH8, UPK3B, ARC, PRICKLE3, FREM1, OSR1, KRABD3, EML3, PHYHIPL, RUSC2, ZMYND10, TBC1D3C, DMRT3, PDE6B, EXD1, PRR5L, NOXA1, TRPM4, SLC27A6, MROH1, SACK1A, SYNPO2, EEIG1, NRSN1, CASZ1, CPXM1, HLA-DRA, TLR5, IL15, MPV17L, TAF7L, HAVCR1, PAK3, OR1J1, RASSF6, RDH16, GPR173, WFDC12, ASB16, BEND3, TNFSF13B, CHST8, ADRB2, ITPRID1, AGAP9, ZSCAN4, ZNF671, PACSIN1, KIAA1958, TNK2, ARHGDIG, BMP8A, EIF4EBP3, PGR, DPPA4, SEMA6C, KLF17, PPP2R3B, GFPT2, CLCA2, ANO8, NOS1AP, ECEL1, SMOX, D2HGDH, IL12A, TBC1D30, PLPP2, HYAL1, ATP6V1C2, NEK5, ZFP41, DMRTA2, ICOSLG, RRM2, SLIT1, VPS37D, RGS17, DNER, SNCAIP, PRICKLE2, WDR72, DUSP9, SRGAP3, PYGO1, AMIGO2, PCDHB9, BRINP2, VIPR2, TRIM3, TRIM47, RGS9, HPCAL1, CCL28, SIRT3, SLC4A8, BNC1, APBA2, ENTREP2, ARHGEF35, NIPAL2, EBF1, FRG2C, ADPRH, SHF, DNAAF4, SOX18, TENM4, ANKRD13B, ACER2, SBSPON, IL22RA1, TUBA8, ACAP3, NDST3, SPACA6, GMEB2, STK32C, ZNF707, PJVK, CYP2C18, FITM2, COL7A1, TRIM7, INCA1, COL5A2, SFRP4, TMEM8B, SDK1, NUDT8, POU2AF1, TMEM220, ACTBL2, PREX1, CLIC5, SLC39A13, BRF1, CFAP70, LYG1, TBC1D3B, HOXB13, ZCWPW1, ALOX5, EMID1, F2RL3, ANKRD9, MYL9, NKX2-2, NLRP3, SPINK6, CABCOCO1, KRT16, PNKD, RNF207, SPRR1A, LIMK1, S1PR5, KLHL6, UBTD1, LY96, P2RX5, SCARF2, CPED1, ACTN2, IGSF5, PRSS8, CCDC39, TTLL11, DNAH7, MAK, PLCD1, SYT16, THBS4, CXCL5, TGFB3, TCF7L1, GALNT12, PLA2G4B, ZNF296, DNM3, CACNA2D3, LTK, SYNDIG1, MAP7D2, MMP19, ABCC10, EBF4, CTXN1, ZNF385B, MAP3K12, ZNF439, CDK18, B4GALNT4, MSR1, MAPK11, RNF208, ZNF578, FAM110C, LRRC56, RGS5, CLSTN2, INS-IGF2, TCHH, LPAR2, FAM86B1, CAMKV, DNHD1, CFAP43, AZGP1, FAM110B, ARHGAP42, KLK8, BHLHE22, ELAC1, ANKAR, CAMK2N2, KRT7, KCNK3, G6PC2, IGSF9, MTSS1, CSF1, FANK1, CYP26B1, RSAD2, ADAM11, TTLL3, FSIP1, TBC1D10A, CERKL, DLL1, UNC5CL, F8A3, DACT3, CYP4F3, WNT11, NOL3, ARK2C, ST8SIA4, C10orf67, SPRR2G, CAMK2B, FHAD1, BIRC3, RD3, KCNC4, C11orf65, PRRT4, SSTR2, SFRP1, GJB2, GAL3ST4, LRRC3, RAMP2, MYCL, ADGRF5, FER1L5, CDC42BPG, CFAP61, RAB40AL, CH25H, AOC2, KIAA1755, USP35, C20orf204, DNAJC25, OVOL2, JUNB, SFRP2, NAA11, PRR27, ADGRG1, ACVRL1, C4A, VWA1, NMNAT3, SACK1G, PEAK3, CRAT, CSRNP1, HACD1, ADGRG4, PCDH20, CTSK, CNTFR, ICAM1, FUT5, MKX, MRO, ZNF844, GRIA3, ADHFE1, OTX1, SV2B, MAN1C1, ADAM19, DENND6B, RGS7, SLC22A4, TOX2, SPACA9, IKZF4, KIAA1217, FILIP1L, CAMSAP3, GAB3, JAM2, USP2, TBC1D16, FRZB, PUDP, RHBDL3, SHD, ZNF354C, BICC1, MAST1, PER3, ZBTB7C, TEDDM1, ARHGAP23, CRB3, ZNF716, KLRG1, YY2, SLC4A3, RAB19, PSMB8, SEMA5B, PCDHB2, ARHGAP24, GARNL3, MYL10, NOX4, TLN2, TMEM92, CACNA1H, MAP4K2, RAB43, RASAL1, FFAR2, GEM, TBX19, JDP2, PLCXD3, ZNF816, ALPP, HSD11B2, BOLA2, PDGFRA, VENTX, NXPH2, TRPC4, KLF7, C8orf58, RAB20, SLC38A3, CEACAM19, IKZF3, ZCCHC18, CHRNE, F8A2, CAPN5, GRK5, ZFAT, SMTNL2, SYNGR4, MCF2L2, RDH12, TMEM158, CNGA1, MAMSTR, ANKRD23, ZNF563, EPHA6, RAB39A, FA2H, PLAAT1, AIRE

Column: 12864_2018_4810_MOESM3_ESM.xlsx-3N-Unnamed_42
Genes (494): NKAPL, KCNN2, KREMEN2, MSH4, FEZF1, KIF26B, TBC1D3, EVI2A, PCDH15, EVA1C, BEX5, CBFA2T3, AOC3, ADAP1, TMEM236, NUTM2A, LRRC7, CXCL3, RASGEF1C, TMEM145, TENM2, ITGAM, C20orf203, SHISA3, FOSL1, ETV7, TMEM171, PTPRZ1, PARP10, N4BP3, FOXI3, CHRNA3, PPFIA2, LIME1, OCA2, KLF8, PLTP, RPL3L, MPZ, TAL2, CD274, TEX14, FOLH1, ALOX15, BAGE, ABCA13, PLIN1, IZUMO4, GLI1, RHPN1, NR2E3, LDLRAD2, MYO15A, USP6, UNC13D, LOXL4, PAK5, KCNE5, GPX2, ATP8B3, LHFPL5, SLC12A3, MMP9, PLXNC1, SLC16A6, MATK, CLEC17A, B3GAT2, TCAP, CUBN, SNCB, TXK, ARL10, PLPPR1, BRSK2, TMEM47, AMER3, GOLGA6C, CRACDL, RGN, KRABD1, PDE4A, KLHL36, PDE10A, PPFIBP2, KCNA3, SPX, CACNA1C, STAG3, CLMP, BIN1, AURKC, ADRA2C, ATP1A3, HTR7, HAND1, ZNF488, ANG, ACTL8, PTPRB, PTGER3, IL18BP, METRN, ZNF414, TNR, PTX3, PANX2, ST8SIA5, FABP2, ZBED2, CCDC17, ADGRF3, NMUR1, C1QL4, SERPINB13, UNC5A, PALM3, THBS2, UGT2B15, KCNC1, DDO, PLD5, NPAS1, ZIC1, MC4R, SLC13A4, NEURL1, THPO, SLC9A9, SPOCK1, SCGB1D2, RBM44, ITPKA, SCARF1, SMIM45, CHADL, ZC3HAV1L, BSN, AMY1B, CITED4, PRKACG, DPP4, ATOH8, AKAP3, TRPC5, C16orf54, PPP1R16B, RAPGEF3, CYGB, CTRL, G6PC1, GPR176, H3C3, BTNL9, AQP1, KLRG2, UGT1A6, NUAK2, EPHA8, ODAD3, HPCAL4, RCOR2, ZNF763, TTPA, CATSPERQ, SH3TC2, SPAG4, KLHL31, SOX8, GDA, MYT1, LYPD5, GSTM1, DYNAP, PROM2, GPR135, DGKQ, TMOD4, KCNQ2, CDC42EP5, ADAM33, SSPN, ZNF454, PLAC8L1, CNTN1, FBXO40, CCN6, ZNF699, IFI44L, ROPN1L, SCN1B, ADAM8, RTN4RL2, FAM181B, CSDC2, PREX2, KCNIP2, PPM1J, GFOD1, ATP6V1E2, ANP32D, DRC2, SPANXN3, PITPNM2, TMEM121, RTEL1, FTCDNL1, MGLL, LHX6, VSTM2B, ALOXE3, ZNF496, BEGAIN, ALOX12B, CD101, PCSK2, LEAP2, CCKBR, CPN2, C2, KCNV1, PRLR, CLIC2, CLEC4E, SERHL2, SPACDR, BDH1, ZFYVE28, GALNT13, GABRA5, ITGB1BP2, OPRK1, MT1G, MDGA2, NKX2-8, MYH3, HECW1, TDRD1, KCTD8, SYT10, TRPV2, AXDND1, GREM1, GPR37L1, THSD7A, CSF2, AMZ1, C7orf57, BRSK1, CHST1, CASS4, SYNE3, ACAP1, LRFN3, CNTD1, SPAG8, FOXD4, PADI2, SLITRK3, TMEM229A, PITPNM3, RORB, FAM131C, C1QL1, LRRK1, CD40, BAIAP2L2, NECAB1, TSSK3, PROK2, SGCD, MORN1, LHX9, AMBN, PRR5-ARHGAP8, FBF1, SRRM4, CLVS1, HAVCR2, FGF20, ZFP69B, ATG16L2, PTGFR, TEX19, CALR3, TNS2, CNTF, SP6, CC2D2B, LY6G6D, KCNQ4, VWCE, RHOXF1, LRMDA, INSYN1, RHBDL1, RIN2, STMN4, SLC17A7, VWA2, AGR2, FLVCR2, SLITRK5, SLC67A1, IGSF1, NAPSA, LRRC39, IL33R, SLC24A3, DLGAP1, GSAP, INHA, CLEC4C, PDE3A, B3GNT3, DCDC1, ZNF280A, HLA-DOB, IGFL4, REEP6, LRRTM4, KMO, GCSAML, ISM1, TP53AIP1, VASN, TSNARE1, RSPH10B, CPLANE2, GTF2A1L, RASGRP4, ASIC3, GABRD, KLHL30, SULT4A1, SPDYE6, TAS2R10, SHISAL2B, PF4, RGS6, SEMA7A, ESRRB, PHF21B, DOK6, KRT6C, MT1H, NOX5, KRT75, ADAMTSL5, CORT, STEAP4, KRTAP19-5, PDX1, CAPN3, EPX, B4GALNT3, HOMER3, KCNMA1, DYDC2, ZNF676, LRRN1, NGFR, FUT9, SSX2B, GOLGA8F, PRDM12, LRFN4, TNFSF9, RET, OSBP2, SLC14A1, NEXMIF, NLRP14, DIRAS3, P2RY6, NOS2, POU2F3, NRN1L, IGSF9B, DNAH1, KLHL41, SLC7A9, C6orf163, AQP11, SPOCK2, NAP1L3, PABPC4L, CCL16, TSNAXIP1, TTN, KIF17, FOXD4L4, CRIPTO, S100P, ETV4, FAM168A, FAM171A2, GNAO1, SH2D3C, TRIM22, CLEC12A, RAB37, CYP27B1, SAP25, PRDM11, ASZ1, NRG2, P2RY1, PLGLB1, BRME1, HOATZ, OR11A1, LUZP2, TERT, GJD4, TMEM221, PDZD9, TVP23A, SNURF, PAQR6, NWD2, RAET1L, ST3GAL4, CATSPER3, SYT1, ESRRG, KCNK6, SHC4, SMN1, DDC, XKR5, HPX, ARSF, PNPLA5, SLC6A12, TLL1, IL23A, PADI4, FCRLB, TNFSF12-TNFSF13, COL9A2, HESX1, AK5, NME1-NME2, ANGPT1, REP15, ZBBX, AMIGO3, SAA2-SAA4, PRR16, ADPRHL1, RSPH10B2, TRIM43B, CSRP3, SLC35D3, OSBPL5, CAPN12, STARD8, NRG1, DDR2, CLEC18B, GIP, CABP1, SH3RF2, SLC22A17, ZSCAN5A, ZNF670, XCL2, ARHGEF16, COL11A2, SKOR1, RSPH14, PER1, GPER1, NRL, ANKRD30BL, PWWP2B, DLX3, C11orf96, MSMP, FOSB, NECTIN4, BCHE, RASGEF1A, CDH24, EGR3, SLC8A1, CHRDL1, MMP13, ADA2, SLC12A8, LZTS1, LOC728743, ADCYAP1R1

Column: 12864_2018_4810_MOESM3_ESM.xlsx-3N-Unnamed_45
Genes (566): SEMA6B, SCEL, TEDDM1, DLG4, LOXL1, MC5R, SLC9A2, HMX2, LRRK2, ATP6V1B1, TMEM37, PLCD1, SYT16, HFE, PRICKLE4, AZGP1, SPAG17, IDNK, CPXM1, ZNF385C, CCNI2, PRR15, HYDIN, ZNF572, BARHL2, PLEK2, SLC4A8, PAX7, TBXAS1, CCK, ZNF365, MINAR1, SPTLC3, SERPINB4, LCE1C, STRA6, ATP8A2, EPS8L2, AREG, FREM1, ICOSLG, MAP7D2, CFAP70, C19orf81, DEFB1, BEAN1, TRAF1, PLBD1, CD52, ZNF560, MYLK4, DNHD1, SNTG2, TRPM3, ADGRG1, PYROXD2, BOLA2B, SIRPB1, PRR5L, TGFB1I1, PARVB, PGR, CCDC40, WDR93, NLRC5, ZNF862, RBP4, LY6K, CD74, CFI, CCDC157, ZNF718, RIMS2, USP51, FER1L5, HIGD2B, TCN2, DNAAF4, BTBD19, MYL10, CRISPLD2, GDPD3, WFDC12, MGAT5B, TBX19, DAPL1, CDHR1, CCDC87, CDC42BPG, RANBP3L, CNN1, CD70, STON1-GTF2A1L, SPTSSB, MYLK, PPEF2, CH25H, CHRNE, THBS4, ADRA1B, FBLN7, PLEKHG5, CABCOCO1, JAM2, DAPK2, SNED1, NRK, GPR173, LPAR6, KCNE4, HTR3A, ADHFE1, GRIK4, ZNF441, NUTM2D, ANXA9, GGTLC2, ACER1, CFAP61, TMEM266, SLIT3, BAGE5, NR5A2, SCARF2, PDE1B, ARHGDIB, FAAH2, MCF2L2, LRRC46, NCCRP1, CFAP90, PCSK4, KIAA1755, PGAM2, IGFBP4, SHC3, ANKRD23, FGD3, HLA-DRA, SYTL1, CTXN1, GPNMB, ZNF844, HAAO, PROCA1, ASB9, KPLCE, SCN3A, PPFIA4, RAB39B, IL18R1, GRK4, FRMPD2, PF4V1, HSD11B2, EHD2, ZMYND10, WDR72, BARX1, CCL27, PPP1R3C, PCDHB2, DLK2, CFAP251, PDGFRA, TMEM92, LRRC73, ACTBL2, H2AC1, CARD9, HVCN1, MAT1A, OAS3, CRYAB, PLCB2, SNX33, H2BC14, AP1M2, FSTL4, ADAMTS16, APOD, LCE5A, SCN8A, DPP7, LRRC66, LMO1, PGM5, PMFBP1, NEU3, SFRP4, TM4SF20, PDZD4, MST1R, PLA2G4E, CPED1, SHROOM2, TCP10L, GAB3, RAB30, ACOT4, FITM2, RILP, CYP1A1, SPACA9, PAK3, SLIT1, SORCS1, SNAP25, OVOL2, NIPAL2, FOXB1, OASL, R3HDML, RGCC, SLC22A9, DNAAF11, ADRA1A, TAS2R20, WNT4, TINAGL1, THEM5, IL22RA1, FRMD3, CFAP57, DGAT2, ADORA1, SVEP1, PDZD2, CRYGD, NEB, GPHA2, ARHGAP24, PLAU, CTSZ, KRTCAP3, PCP4, TBX4, C20orf204, EFCAB6, SLC9B1, NRGN, HSF2BP, NOL3, CXCL8, PRR27, SHISA4, RAB33A, ACER2, WNT16, ATOH7, VAX1, ERAS, PGF, GSDMA, MAGIX, DENND2A, MAGEA10, EMCN, TFDP3, RASSF9, PDE6B, ZNF98, ZNF600, LY6G6C, SYP, MNMIP1, MICAL2, ST6GAL2, GSDMC, CUX2, CRYM, KLK7, UTY, STYK1, CRB3, PPAN, GFRAL, TCEAL6, CERKL, HLF, PNMT, NAT2, ACE, CPA4, ETNPPL, TEKT3, RFX2, CCDC73, CD163L1, ZNF816, MSH5, SHISAL1, YBX2, TTC21A, ZNF860, TMC6, RAD9B, SCUBE2, ENTREP1, NANOS3, TMEM178A, C1S, NLRP3, PGGHG, DSG1, RNASE1, TAF7L, ST6GALNAC1, SPRR2G, ADAMTSL3, PUDP, LCE2C, SPATA4, HPD, KRT15, C5, CD36, C1orf141, CIART, ALS2CL, PCDHB16, CYP2C18, EPSTI1, IL1A, HCST, MRO, FBLL1, WNK2, ZNF688, RIBC2, ECM1, CCDC180, PNPLA4, ITGA11, ZNF878, SYCE2, PCSK9, THBD, TLR3, PGBDF, AIRE, GOLT1A, BCL3, ZNF816-ZNF321P, FMO4, TPRG1, MROH8, DDX25, LY96, NSUN7, CYP7B1, GMIP, DPYSL4, SBSPON, ZNF439, TBC1D3, ZNF671, STAB1, RAB19, GRIP2, PCDHA10, GJC3, JAK3, OLIG1, NGEF, B3GALT4, MACROD2, PTGS2, CFAP95, LEP, MPZL3, DNASE1L2, LCE2B, MAP6, PCDH19, CABP5, SHROOM4, CTSK, PAPPA, ZNF486, RSPH9, ITPRID1, CEACAM19, PALMD, IGFL2, INS-IGF2, ADPRH, EOMES, ST6GALNAC2, RSPH4A, SFRP2, ZNF808, SHF, CDH6, OLFM2, MRGPRX3, RDH12, EVA1A, PRRT1, C5orf46, SEPTIN4, PJVK, VAMP5, DGKA, ITGA9, NOTCH4, SAMD15, ISLR2, LGALS7, SHD, ABCA7, SOX18, CTF1, MAP4K2, IGSF9, CCDC146, PRSS8, NKX2-3, TRPM6, ADGRF5, STAT6, PRAC2, ANK1, LBX2, PRDM7, TUBA8, SLC2A10, CHGB, CRTAC1, PPP1R1A, HYAL1, NTRK2, SIGLEC11, EXD3, SRL, MYPN, MAMSTR, CRLF1, OR1J1, CYP4F3, FAM167A, KCNH5, BMPER, N4BP2L1, CASP14, NHLRC4, ANTKMT, LMO2, ZNF28, MYZAP, DNER, CYP2S1, PKP1, CAMK2N2, SYNDIG1, CFAP43, MTCL3, PHYHIPL, LY6D, CIMAP3, OXTR, ZNF653, RAB20, LMTK1, NIPSNAP3B, AGBL2, SPACA5, NRG4, TSPAN11, TRPM4, MYL9, EFCAB13, FHIP1A, CMPK2, ECHDC3, MAOB, WNK4, CNTFR, IGFBP3, ABHD1, GDF9, NOTCH1, PCK1, FOLR1, LARGE2, RASAL1, MEI1, CDSN, HLA-DQB2, G6PC2, SEMA6C, CLSTN2, FCGBP, PALM2AKAP2, ARHGDIG, GAL3ST4, TMEM176B, TNFAIP2, NEK10, SDR42E1, PHYHD1, COL27A1, SLC25A52, SOWAHB, NLRP8, ZBTB46, BMERB1, ZNF354C, DNAI7, GRHL3, CAPN5, ZNF433, CYBB, SFRP5, IL12A, PBX4, ABLIM2, HSD17B14, TESMIN, CISH, CXCL17, RENBP, PRDM14, GPR78, LCE1D, CXCL1, BRAF, GBX2, AK8, MMP24, ITGAX, MAMDC4, SDR16C5, FBXO15, KLRK1, PYGO1, ST8SIA6, PRR7, NOS3, DKKL1, MAPK15, ZFP28, DHRS9, C22orf23, PRR19, ARMC3, DMRT2, FAM156A, CCNO, KCTD19, ADARB2, IL17RC, DNAJC4, TMEM63C, NMNAT3, USP35, CRIP2, CFAP221, CYS1, CDK18, AGER, C1QTNF3, RSPO3, GPR39, UNC5CL, POSTN

Column: 12864_2018_4810_MOESM3_ESM.xlsx-3R-Unnamed_45
Genes (220): TSNARE1, SLC5A2, TMEM132B, ZNF670, RASL10A, GPR4, SLC9A9, BRME1, TNFSF12-TNFSF13, RSPO2, SULT4A1, C1orf162, PROK2, DRC3, TNS2, PRR16, SHISAL2B, QRICH2, TMEM145, ZNF454, PREX2, TRIM74, SPTBN5, DRC2, BTNL9, SERHL2, GPD1, GPR176, TMEM236, GPR37L1, ZFYVE28, MUSTN1, THBS2, MYH3, EFCAB10, BDKRB2, OPRK1, TM4SF1, NUAK2, PDZK1IP1, LZTS1, CHGA, MZB1, COL16A1, ATP6V1E2, TMEFF1, ADRA2C, PTGFR, CD3G, DNAH12, FOSB, NKAIN1, TP53AIP1, HNF4G, FOXI3, DAGLA, ZSCAN5A, MDGA2, SPANXN5, KRT6C, JAKMIP1, TNFSF4, TACSTD2, PRR29, ST3GAL4, ETV4, NRG2, OAS2, NAP1L3, ZIC3, COL9A2, PLGLB1, XYLT1, AREG, BSN, NEXMIF, KCNMA1, DISP3, IL1RN, TERT, UTS2B, ABCC2, ITGB1BP2, GJD4, AURKC, PABPC4L, SRRM4, FAM131C, GLI1, MATK, SYT1, SLC30A8, STXBP5L, NPAS1, LPAR3, SLC8A1, DOK6, ZNF365, TAL2, TRPV2, CLEC4C, TVP23A, ITGB4, BEX5, KLRG2, BRSK1, NR1H4, PLXNC1, LOC728743, SYT16, KCTD8, SERPINB2, CUBN, LAMC3, IL24, CPLANE2, NECTIN4, CFAP184, TMED8, METRN, PLPPR1, FAM90A7, SLC14A1, CHST1, B3GNT3, KCND1, HOMER3, ANXA8L1, EIF1AY, PADI2, PDE4A, ZNF550, ACOT11, CHL1, MORN1, SLC13A4, SLITRK5, CCDC17, CAPNS2, ZNF488, ZFP2, FUT9, KRTAP19-5, TNR, LRRN1, ANKRD30BL, ZBED2, GALNT13, MYO7A, AKR1B15, TXK, LY6G6D, ZNF415, NME1-NME2, KCNB2, DACH2, SCN1B, FAM184B, H2AC14, ASIC3, PPFIA2, LHFPL5, GPR87, EPGN, AQP11, INPP5D, HSPB9, ADAM8, CDH24, COXFA4L2, SNURF, SH3RF2, CNTNAP4, PHACTR1, PLTP, MC2R, VWA2, IL1R2, LRFN3, DGKQ, PATE2, ADAM33, PAK5, FOSL1, CNTN1, PPM1J, FAM168A, LANCL3, PVRIG, C19orf38, CRIPTO3, GABRA5, C22orf15, RORB, ESRRG, ADAP1, SSX2B, PPP1R14A, DIRAS3, DLGAP1, ARL10, RSPH1, PACRG, RHCG, SSUH2, SERPINB7, IFNK, CACNA1B, PDE3A, ATOH8, CYP27B1, GALNT5, NOTUM, ERN1, CLMP, KCNQ2, IFI44, DEFB126, NLRP11, ZSCAN5B

Column: 12864_2018_4810_MOESM3_ESM.xlsx-3R-Unnamed_48
Genes (1212): SPDYE1, ZNF185, RSPO3, DGKA, NPFF, CFI, RASSF6, VMAC, ANKRD29, KSR1, GRIK4, IGFL2, ZNF365, TSPAN1, FBLL1, CAMSAP3, XKR6, PLA2G4B, HAAO, SLC38A3, COL27A1, SFTPB, ATP6V1B1, PPL, COL26A1, CD1D, SPACA5, TMEM217, FRMD4A, KDF1, EBF1, KCNRG, GPR173, LTBP4, TGFA, PLEKHB1, DCUN1D3, SYT16, MAP7D2, FADS3, NR6A1, TBC1D3, ADPRH, INHBB, ZFR2, RRM2, RANBP3L, NLRC3, ECHDC3, STUM, ADH4, BAIAP3, SDR42E1, GRIA3, SOX18, HTR3A, PHACTR3, NKX2-3, BEAN1, DGAT2, PEAK3, RILP, OSMR, SCML4, MC5R, TMEM63C, SPATA18, TLR6, TNFAIP2, LAMA2, ECT2L, RLN1, SHISAL1, C4B, TSPAN11, PLEKHG4B, LOXL1, ZNF860, NBPF11, NEU3, TMEM121B, GARNL3, AFAP1L2, TNK2, NMI, C1orf56, NRBP2, VAMP5, DNAJC5G, SCN3A, AZGP1, IL15, SHROOM2, KLRC2, ACER2, SPRR2E, ARRDC1, WFDC2, FSTL3, PCDH19, CRAT, RTN4R, COL12A1, ISG20, WDR72, SOX15, RGS9, CASTOR2, GJC3, ADRA1B, BTBD19, DNASE1L2, OVOL2, HYAL1, SOX6, AK7, DKKL1, ABHD1, KDR, GSC, C1S, KCNJ5, LMTK1, C4A, DENND2A, CDC14C, COL5A2, MYD88, FREM1, SHISA4, SDR16C5, PCDHA7, GBGT1, SNTN, SYT15, CRTC1, SCARF2, AREG, NEK10, DMRT2, ATP2A3, THEM5, TLCD4-RWDD3, E4F1, SRPX, HFE, CPA4, REC8, TIGD7, SLC60A1, EMCN, DNAAF4, MEI1, SH3PXD2A, FBLN5, BMP1, MYCN, TPM2, CTSH, ZNF671, TEX22, LPL, ANKRD42, GSDMB, CYRIA, PYGO1, CD70, ENTREP1, NOL4L, PIPOX, NGF, DND1, ANKS1B, C3orf70, TMEM200B, CTXN1, PDE1B, ADRA1A, NBEAL2, FOXB1, FERMT1, TICAM1, SEMA5B, ZNF844, GOLT1A, ZFPM1, PRPH, ACER1, NFKBID, MACROD2, ANKRD23, WIF1, SYCP2, SCUBE3, PJVK, TBXAS1, HEXIM2, CLMB, CFAP20DC, ANXA8L1, FAAH2, PLAAT1, PMFBP1, DAPK2, PCDHA10, GRIP2, COXFA4L3, DDX60, DISC1, ARPIN-AP3S2, PGBD3, TRPM8, NRK, MSC, PROCA1, DEFB1, VPS37D, OSR1, PGF, RNASE1, SLC27A1, CYS1, LCE5A, LCAT, BRINP2, VIPR1, GADD45G, SNTG2, MYL9, TRIM6, SYPL2, IFI35, MAMSTR, PCDHB16, ACACB, KBTBD12, GSTM2, ARHGEF5, HCN2, NRG4, PF4V1, POU2AF1, MAGIX, NR5A2, FITM2, CARD9, B3GALT4, AMT, PCSK9, DDIT4L, RDH12, TMEM86B, NKX3-2, IGFBP6, ZNF677, SCUBE2, MOGAT3, ANKRD34B, PALM, MPV17L, ALDH1L2, CYP2S1, SPATA4, NTRK3, LOXL3, MAP3K12, ZSCAN4, LMOD1, SLC44A3, MATN3, DNAJB5, TRABD2A, CDH6, ARHGEF15, LRRC4, DOC2A, PRR4, MYLK4, ST6GALNAC2, LY6K, ADAM12, TRPM4, PRSS35, DUSP2, NPY, USP51, EPSTI1, EMID1, NOS3, LTK, TLR5, PLAAT2, AKR1C3, ZNF560, MELTF, PCDH11X, RBP4, RGS3, LCE1D, POSTN, ADGRF1, EGF, TMEM229B, TGFB3, IKZF3, BEND7, HOXC10, PLEK2, ST6GALNAC4, KRT7, AGBL2, HSD11B2, APOBEC3G, NLRP8, TMEM178A, ETNPPL, CNTNAP3B, NKX2-2, ALOX5, STK32C, MSR1, GREM2, PRSS8, BEND5, CFAP90, HPD, EPHB3, CCDC148, SLC16A12, TESC, ZNF425, PACSIN1, DDX25, ROM1, RIMS2, ANTKMT, PALMD, CFAP57, FAM149A, GABRE, TLX3, TBX4, SPEG, WNT4, LRRC20, TAF7L, FRAT1, SLC7A14, MAGEE1, CYP2D6, PNMT, LYPD3, SNED1, ROBO3, CABCOCO1, LAMB2, NTRK2, CD74, PAX7, SHANK2, SCEL, SSH3, BARHL2, CHRNE, FOLR1, P2RX5, NSUN7, ITGAX, RNF207, CRYAB, ST8SIA6, FSD1L, CELSR3, PLLP, RASAL1, TMEM220, CCNJL, ICAM1, HVCN1, ANKRD40CL, MMP2, LEKR1, FBN1, DCHS1, PDE7B, ST6GAL2, PPFIA3, PTN, CRTAC1, ZNF208, SLURP1, STON1-GTF2A1L, PHETA1, INPP4B, HCST, POF1B, CPT1C, FRG2, CCDC87, ZC3H12A, CDC42BPG, NEURL2, PSMB9, ADCY7, DNM1, TFDP3, LRRC75B, BAGE5, CHST8, CFD, GAB3, MYH14, C19orf81, FOXA2, TRPM3, CIMAP1C, MGAT3, VIPR2, CPNE7, PTGS2, ZNF572, DNAI7, SLC13A3, LMO2, ALG1L2, RAB9B, TTC21A, C5orf46, RAMP1, AQP4, EHD2, SPINK4, ARSD, CFAP251, EPS8L1, ZNF718, SNAI2, SLC7A3, LAMP3, WTIP, ZNF491, ADAMTS15, CCL28, GALNT12, CD52, ZNF90, KLF15, TP73, NLRP3, LUM, HBQ1, TEDDM1, IL22RA1, SLC26A11, PKP1, STRA6, ZNF441, SLC15A1, FBXO15, ARVCF, NANOS3, TCEAL3, ANKRD13D, SHF, KRT1, SLC12A5, GRHL3, GMPR, IGFBP7, ACOT4, IGFBP4, TPRG1, CORIN, CCDC57, CMKLR2, HIGD2B, SRGAP2B, FSIP1, PLEKHG5, ANKRD37, HOXA2, EXD1, PIK3CD, MRC2, PCDHB2, CIART, AQP3, CBR3, SCN8A, WDR97, LYZ, SLC22A4, H3C13, ADAMTS16, GEM, PTPN20, AP1M2, SYT3, PPP2R5B, GPRASP1, TBC1D10A, SLA2, TRPA1, LINGO1, TMEM169, CELF5, MROH6, ZGLP1, GK3, ZNF532, NT5M, GAP43, KSR2, GATM, TASL, ZBTB46, IL12A, SYT17, ARHGEF35, PGBDF, SOX3, GMIP, PTK2B, MAT1A, TMEM176B, SAMD10, SYTL2, FRY, GTF2IRD2, LY6D, ZCCHC18, ZNF774, SYNGR4, THBS4, OLFML2B, FAM43A, NMNAT3, PPAN, PROX1, HIVEP3, LAIR1, ADAMTS18, DLG4, PALM2AKAP2, RAB39B, SPNS2, KANSL1L, PRDM7, STYK1, DNAJC25-GNG10, ANKRD9, PUDP, CSGALNACT1, UBTD1, PHYHIPL, CCDC73, CCDC39, SVEP1, WFDC8, MST1R, CYBB, GGTLC2, KCNIP3, MSH5, SPAG17, SYTL1, NEFH, RELL2, RAB3A, NRSN1, OAS3, LY96, FAM86B1, HOXA6, B4GALNT4, GLYATL2, ARHGEF19, ITPRID1, YBX2, C1QTNF2, CORO6, KRABD2, EDNRB, SORBS1, MAP3K14, PRDM14, AIRE, SEMA6B, DMRTA2, FRZB, NOTCH4, TAS2R20, TMEM8B, PRR5L, S1PR5, TGFB1I1, HOXD1, EPHB6, UPK1A, MMP19, TMC1, SLC9A2, B4GALNT1, AMIGO1, PPFIA4, KRT80, ISLR2, BARX1, TXNRD3, FAM78A, PLBD1, HMX2, GARIN5A, CLCA2, RAD9B, GABBR2, OLFM2, ZNF697, C5, C5AR1, CLIP2, CLIC5, KLHL4, GPRIN3, A2ML1, LBX2, ECEL1, PLEKHA7, RSPH9, FAM131B, CAMK2N2, SNX33, LCE2C, ADARB2, TRAF1, GPR65, TRPC4, SLC66A3, KCNH2, ST8SIA1, C1QTNF1, DKK3, CCNI2, C10orf67, VAX1, ADSS1, ZNF681, TMEM59L, CHST2, CR1L, CPXM1, ZNF808, MYOM3, MAPK8, CXCL8, MMP24, FOSL2, CSF1, CCDC146, TMEM81, IRAK3, PDZK1, TMC6, NHLRC4, HOXC11, PRSS53, JUNB, PRICKLE2, SPDYE5, WNK2, RGS7, LIPH, CORO1A, KIF26A, LHX1, PRICKLE4, PLCB2, EPS8L2, H2AJ, SIX2, NOXA1, CYP7B1, INS-IGF2, ACTBL2, NUTM2D, ERAS, SAMD13, F2RL2, COLQ, LIF, SPATA6L, LRRC69, CDSN, OLFM1, ZNF354C, DORIP1, CXCL12, PRR27, FA2H, TPRN, TENM4, ITGA11, EVA1A, SV2B, CFAP44, IKBKE, RADIL, GFI1, GP6, SPMIP8, SERPINF1, FGF11, CDK18, NIPAL1, CFAP95, KPLCE, CHGB, CRY2, MAP6, LARGE2, RAPGEF4, TCEAL6, KCNN3, FCGBP, ZNF703, CCL2, KLHL11, SLC25A52, RAMP2, ATP8A2, SLIT1, JPH3, TMEM119, DLK2, NGEF, H3C7, DDX60L, TMEM42, DENND6B, ZNF423, DNER, SLAMF6, APLF, CRYGD, ADORA2A, ADAMTSL3, MYZAP, CLSTN2, DAPP1, TBXT, FAAH, LDB3, FXYD6, RIMBP3B, LIX1, SLFN12, ADGRG1, SPSB1, SLC27A6, TLR3, MPZL2, MRO, PYROXD2, PRAC2, PPEF2, SCN5A, ARMCX2, NXPH2, CEL, ZNF396, FLT3, FGFBP3, MTSS1, SERP2, RYR1, GPHA2, NHLH1, TLR10, CLTRN, PIK3IP1, ABCG1, SPTSSB, C20orf204, NOTCH1, C8orf58, IGSF9, SLC30A10, SLC25A45, CD96, HIF3A, TCN2, LIMS3, FABP6, ITGA9, KRT15, CORO1B, SYNPO2, ENO4, GDF9, LY6G6C, TGFB2, PCSK1, ZNF341, BMERB1, CD209, HOXD4, CABP5, PCSK4, DMRT1, DPP7, ABCA7, GPR39, CXCL1, AGAP9, GPRASP2, DPYSL4, ANK1, PAOX, BOLA2, CYP26A1, RTL5, SIRPB1, HSF2BP, LPAR2, ZFP28, ASB4, PLPPR2, ARHGAP23, HLA-DRA, ADCY2, IKZF4, JAM2, FOXL2NB, HLA-DQA1, NOL3, NUDT22, KLRK1, ANKRD20A1, RBAK-RBAKDN, CRYBG2, ASMT, PVALB, PLCH1, SEC14L5, AKNA, TIGD3, PLXNA4, ARHGEF37, PLCD1, FER1L5, TMEM266, PDE6B, RUMY4, SPAG6, CRYGS, PODNL1, RAB19, ARHGAP42, ZNF141, CTSF, FAM110B, SYT2, APOD, IGSF10, NIPAL2, HSD11B1L, ZNF433, MYOF, DUSP18, PAQR9, SIGLEC8, TLE2, ZNF385C, ATP6V0D2, TMEM86A, HSD17B14, APBA1, PGM5, HACD4, ZNF600, ABCA10, OTX1, CYP8B1, MAP3K11, SBSPON, MAPK13, ZCWPW1, BTBD8, DNAH17, AGER, CYP4F3, GCNT2, C19orf73, B3GNT9, ZMYND10, TGFBI, GPSM3, PDZD4, CCDC180, TMEM37, SLC4A8, MEFV, MEIS3, OLIG2, CALHM5, GDPD3, ZNF160, GP1BB, INAVA, ENHO, ZNF20, LOXL2, LGI4, CNN1, SPINK5, SOWAHB, CLIP3, LAYN, MLKL, RGS5, TCHH, CD163L1, PROM1, JDP2, H2AC1, TFAP2C, UNC93B1, SRRM5, ACP7, PSMB8, BNC1, TDRD6, THBD, UNC5CL, BCL3, BEND6, CDKL5, CRIP1, MNMIP1, LCE1C, RAP1GAP, TIGD4, CCNO, PCDHGB5, PIANP, KRTCAP3, CFAP70, RAX, SYNDIG1, MAGEH1, UNC13A, CERS4, USP27X, DNAH6, SHD, ABLIM2, PLPP2, FAM162B, TRIM55, WNT11, NEIL1, RBM24, FBLN7, ACCS, ZNF135, PHOSPHO2-KLHL23, CERKL, CCN2, ZNF878, ADAM19, ZNF439, SLC2A14, PCDHA9, RASSF4, ADAMTS8, SP8, TBX1, TNS3, TEKT3, DDN, NEFM, GCM1, KLF14, CH25H, HSBP1L1, EREG, ICOSLG, H2BC18, TMCO4, RDH16, CGREF1, IGFBP3, MCF2L, PKDCC, ZNF596, PRR23C, LGALS7, PORCN, CACNA1A, ABCA9, KLF16, RNF180, HAP1, TNFRSF25, IDNK, GAL3ST4, ANKAR, CCDC110, RBP1, RGPD6, RAB33A, ABTB1, CNTFR, CYP1A2, FOXD4L3, ASB9, SEPTIN5, ZSWIM4, VAX2, NLRC5, FNDC4, SPATA6, IMPG2, NBPF15, CNPY1, LIAT1, RTN1, M1AP, KIAA1755, UPK3B, SLC5A5, CDNF, CROCC, VWA1, ACTRT3, UCN, GDPD5, MTCP1, ARRDC2, POU2F2, C1QTNF3, CFAP61, DOK3, ZC2HC1C, CASKIN1, SLC2A10, ST6GALNAC1, IRF5, IL18R1, KCNG1, GBX2, ZDHHC1, TMEM200C, DSG1, ITPKB, PCP4, ADORA1, UFSP1, GPR162, SFRP4, SMIM5, FBXL8, RAET1E, ACE, THSD4, PPP1R18, LMO1, PARP14, MYPN, HLA-DQB2, SLFN12L, PRR15, PIP5K1B, TRIM62, GAS2L1, NHLRC1, KIFC3, CHRNA10, RENBP, FRG2B, PDGFRA, GSDMA, MGAT5B, ADAMTS13, MVB12B, NRTN, SFRP1, HYAL3, GLIS2, JAK3, CCDC152, TPCN1, WHRN, SFRP2, AP3B2, ADGRF5, COL7A1, POLN, POLM, NDNF, TCEAL2, CAPN5, CCNA1, DHRS12, RUSC2, HYAL2, NOS1AP, EDN1, TMEM140, LRRC3, COL5A1, SPATA2L, CCK, H3C11, FAM24B, TSPAN4, ZNF319, MAPK15, SLC35C1, ICAM3, ECM1, ATP6V1C2, NAT2, CACNB1, CFAP221, GPNMB, STIMATE-MUSTN1, DYRK3, DENND2B, ARHGDIG, ADRA2A, MC1R, CXCL17, MAP1LC3A, FLNC, MYRF, DYNLRB2, ZNF816, G6PC2, MAOB, TWIST2, RNF215, FAM156A, CD300LG, MICAL2, CRISPLD2, PRELID3A, EFCAB13, BOLA2B, TMEM92, SPTLC3, TMEM272, TRAM1L1, KCNAB3, SFRP5, TM4SF20, FRG2C, ZNF862, FGD3, KLK7, PAPPA, ZNF486, MCRIP2, ACP3, C1R, TAFA5, TCP10L, GRB7, PCK1, STX1A, MAP4K2, OXTR, PAGE4, AGFG2, ZNF816-ZNF321P, RAB30, MAP6D1, CRB3, IRF4, PCDH1, STX1B, SLC25A22, NHS, CTSZ, STAB1, MOB3C, ADHFE1, LEP, FILIP1, MYLK, FRMPD2, PIWIL3, MAMDC4, PRX, TPPP3, OLIG1, IGDCC3, STXBP1, USP35, PDE4B, SHE, DGKH, COL4A3, ADGRB2, BAALC, ANKRD31, HSPB8, ORAI3, DYDC1, OASL, HOXD3, VEPH1
